Paper: PMC11492314 (part 2 of 2)
Source: Rummagene, which extracts columns of genes from supplementary tables. Genes are given as human symbols even where the study used another organism, and not in the table's order.

Column: CAC2-44-1018-s001.xlsx-tableS10_RPF_Ribo-seq-Table_S10_Ribo-seq_differential_RPF_of_gene_Related_to_Figure_3
Genes (602): MAP3K12, DSC2, ISL2, ADGRG6, ALPI, SPTBN1, DCLK2, SLIT2, RUNX1, FASTKD1, SLC35F3, TUBA1A, MED17, FANCE, MINPP1, CKLF, RTKN2, DCBLD2, PCOLCE2, SLC44A2, LIFR, PRRG1, LRP5, F3, GTPBP1, FSTL4, BDH2, CASP3, UBALD2, RPS2, PKMYT1, SAT1, GCNT3, ABCC5, ENDOV, MKI67, HK1, ALDH6A1, DHRS3, GALNT10, SLC38A5, IQCJ-SCHIP1, KRT17, TOMM5, RNF38, ARHGAP31, H2AC8, ABCA13, H4C8, RRBP1, CYREN, UTRN, GPATCH1, CLDN1, TJP3, LGR6, CPS1, HSPA1L, H2BC7, ARHGEF28, ZNF205, EDIL3, ATL1, H4C11, TAF5L, CNGB1, MARS2, TGFBR2, PTPRD, COPZ2, NDUFAF8, SLCO4A1, KRT10, HABP4, IL11, PPP3R1, AXL, FHIP1A, VCL, THBS3, CHAC1, NLRX1, AARS2, FHL1, BCL7A, ECM2, TMEM175, NUP35, TFRC, NIPA1, CCDC85C, LIMA1, EPHB4, TGFBR3, SLC17A9, EOLA1, FAM107B, FOSL1, CLEC2B, PTP4A1, JAG1, UGT8, HSPA1A, EIF4EBP1, ASNSD1, POLG, PABPC4L, CHST10, FSD1, SACK1A, ITGB8, CLIP2, NRP2, UBASH3B, ANLN, NOMO3, GGT7, MIGA2, NOTCH1, PCDHB11, PHTF2, ZIC2, STC2, TCEA3, SLC41A2, COL4A2, HERC3, STARD3NL, ZBED8, PAN2, CBX6, GGT1, H4C1, TTC39C, ORAI1, CSGALNACT1, PGAP1, PPT2, PPP1R16A, DGLUCY, PLXNA1, TMSB10, ZFP69B, ERCC6L, ISG15, PDZD2, RNF41, H2AC17, TINAGL1, KCND1, NAV2, NDUFC2, TMEM37, RNF185, SEMA4F, CLDN7, TMEM25, PHGDH, NDRG1, F2RL2, PTK6, ANO2, CHPF2, GPRC5A, TIMP3, HMGA1, TENM3, HSPA8, VKORC1L1, SAMD12, NOTCH2, AKR1C1, PAGR1, ANXA2R, CHP1, FLNB, CES2, SNX30, SLC25A25, H2BC15, ALDH1L2, CHMP3, ITPR1, SMTN, SOS2, PPIA, ENTPD4, C4BPA, ABCB9, CDK2AP2, PDGFRL, ACTRT3, HYCC2, TSPAN12, IQGAP1, CARS1, MUC16, PROCR, KIF21B, CTSV, LARS2, COPS7B, H2BC18, B3GALT6, PPM1H, ATP23, CSPG4, EMB, SCARA3, TMC5, ACSS2, H3C10, FUT8, CCNO, FST, ALDH18A1, MAFG, NFIL3, NIBAN1, PCK2, IKBKG, ACADS, SUCO, CCL26, C12orf57, LAMC1, OMA1, DOCK10, GTPBP2, CDC25A, PYGO2, ATF4, ELOVL6, CCN2, ING4, CCN1, H1-3, COPS9, NOL11, ATP8A2, PSAT1, ZMAT3, H4C4, H2BC5, H2AC20, PSPH, H4C16, KCTD15, IFIT2, ELMO1, ACAD10, SEC61A2, HDDC3, HMGB2, HEG1, RNF170, PTPRS, ATP8B1, FAM241A, NALCN, MAP2, MRFAP1L2, DDIT3, GLS, CD70, GABARAPL2, NIN, METTL23, BBLN, TGFA, RP9, IGF2R, JAG2, DST, COL4A1, CARD16, COL4A6, KCNK5, SERPINH1, GLCCI1, HSBP1L1, COL12A1, SLC36A1, SRSF8, RPL17, H3C7, MYLK, PDZD8, SLC35D2, TPD52L1, DZIP3, BTBD2, RHOU, RHEBL1, OLR1, SLC19A1, PNPT1, SEPSECS, RNF43, SH3BP4, NAT10, PRTG, RASGEF1B, MFSD2A, ITPR2, H2BC11, ATP2B4, SGSM2, ZNF22, GALNT11, WARS1, CDC42EP1, ANKRD18A, CCDC80, ADAMTS1, IRAK1, RBPJ, H1-1, ARFGEF3, RAB31, ANKRD52, ATOSB, EPPK1, POMGNT2, TMEM184A, ABCG2, RHBDL1, RAD54B, FAM234B, SOX4, RPL41, SMOX, LMO4, GFM1, LAMA1, BCL3, MRPL57, ASPM, PIGBOS1, TSC22D3, SEMA5A, CSF1, EOGT, ARF3, PLLP, IL7R, GARS1, H3C8, PAQR5, ATP6V0A1, NETO2, ANTXR2, ATF3, NUAK2, FN1, GADD45B, TMBIM1, PSTPIP2, MBOAT2, HMMR, LAMB1, OBSL1, ATN1, H1-0, TFPI2, MAN1A2, NR2C2AP, WFS1, C21orf91, CDON, BOLA1, ADAMTS6, TRAPPC6B, GRB10, NR1H3, PRSS16, TMA7, YBX2, CEBPB, FAAH2, B4GALT4, MBP, GPAT3, CDH5, F2R, FZD6, TMEM18, PIEZO2, ATP13A3, UPK3B, MRPS24, IL20RB, SLC12A2, SLC4A7, ANPEP, OASL, MUC1, WDSUB1, H2BC3, SLC38A7, SYT11, CD274, TGM1, SLC9B2, SPOCK1, SIAH1, DAP, GRIK2, YPEL5, CHRNB1, FAM20B, SLC20A1, MSRB3, C1QTNF1, SELENOP, VHL, SPINK6, MAP4K2, SIDT2, LAMA4, TNFSF9, ETV5, WSB1, H2AC15, SLC5A3, GCHFR, LRIG1, SDR39U1, NEXN, H2BC12, DBP, TCP11L2, PTGER4, ZNF32, MATCAP1, ERRFI1, VLDLR, TMEM238, MAP3K13, H2AC16, NUPR1, DNER, IFI44, AHNAK, TGFB2, HSPG2, USH1C, H2BC14, PMAIP1, CYSRT1, USP18, GRAMD4, IFIT3, PLEC, RASSF9, SRF, TMEM109, NUDT18, RAB33B, PTPRU, NID1, TOMM34, H2AC6, RFK, SEMA6D, ISG20, EFEMP1, NCLN, IRAK2, PXDN, FASTKD2, SDC2, ANTXR1, DDIT4, FBN2, LUC7L2, MPLKIP, ITGB5, ADGRA3, CDH2, SMIM14, NFIA, SAXO6, MZT2B, FBN1, CALHM5, HIVEP2, PTCH1, CHAF1A, CYBRD1, GLCE, PITX1, TSC22D1, RENBP, PRKAG2, CACNA2D1, PPP1R15A, SLC16A5, SEC14L1, CEBPG, ARHGAP29, CPA4, FAT1, TEX2, KIAA2013, GRTP1, H4C3, AARS1, S100P, PLIN4, NPTX1, GIT1, CTDSP2, NBEA, H2BC8, HKDC1, SVEP1, ZFPM1, KRABD5, IGFBP1, ETNPPL, FGFR3, TMEM184B, C3, FOXF2, ATP2C1, TYW1, H3C1, PCSK9, SESN2, ORMDL3, AOX1, ADAMTS5, H4C5, MACF1, PAX6, SORBS2, DTWD1, AKIRIN2, KCNQ1, BET1, LRRC8A, EPHX2, NCCRP1, TMUB1, TNFSF13, TNFRSF10D, B4GALNT1, DCAF6, GSTO2, PLK2, CRYBG2, SLC6A9, ATP13A2, PCDHB8, ATAD3B, PAPPA, CDKN2B, CASP1, HTRA1, CPM, FLVCR2, CRISPLD2, PTPRJ, FAAP20, SPRY2, IARS2, UGCG, SDSL, MYO10, ADAMTS15, KANSL2, ST14, FGFR1, F2RL1, GGCT, RMI2, SPTAN1, GALNT2, TFAP2C, LRP1, PTPRF, OLFML2B, LETM1, THBS1, ACBD4, H4C9, FAT4, PTGES, ABCB10, ATP11C, YOD1, PXK, PAM, LMO7, TRIB3, KLHL24, NBPF1, HSPA1B, PTHLH, SNX25, PIGQ

Column: CAC2-44-1018-s001.xlsx-tableS10_RPF_Ribo-seq-Unnamed_5
Genes (603): JAG2, YOD1, MZT2B, IFIT3, SEMA5A, CPA4, RTKN2, ENTPD4, GRTP1, PAM, SOX4, UBALD2, SLC19A1, DOCK10, ANKRD18A, LRP1, MUC16, C12orf57, POMGNT2, CPS1, GALNT2, LAMB1, GPATCH1, ITGB8, TNFSF9, H2AC8, TMEM37, ATP8A2, BTBD2, RRBP1, THBS3, PPM1H, MSRB3, JAG1, EIF4EBP1, ATP6V0A1, KCND1, MINPP1, H2BC11, TRAPPC6B, ATN1, KRABD5, SLC6A9, MRPS24, HMMR, ANTXR2, UGCG, ZNF205, ATP8B1, NCLN, PTGER4, DNER, GRIK2, AARS2, DDIT3, FN1, NIN, H2BC15, MACF1, UGT8, ITPR2, AHNAK, GADD45B, LMO4, TEX2, PPT2, MT-ND3, PTGES, SYT11, ATP23, SDC2, SAMD12, BCL7A, PDZD8, GGT7, POLG, PAX6, GGCT, AARS1, CTSV, EPHX2, ATAD3B, LMO7, GALNT10, ADGRG6, RNF41, SLC9B2, SLC41A2, SEPSECS, SLCO4A1, SVEP1, KCTD15, RHBDL1, H4C4, PPP3R1, DBP, ETV5, CEBPB, CDH2, PCK2, NAT10, PRRG1, TENM3, SRSF8, FGFR1, IKBKG, STC2, TYW1, H2AC17, ABCC5, H1-3, MARS2, ERCC6L, TTC39C, PPIA, PAGR1, TMEM175, SOS2, BCL3, ISG15, PLLP, COPS9, CSPG4, ZMAT3, HK1, TMEM184B, NDUFAF8, FOXF2, ATP11C, ANXA2R, NLRX1, SCARA3, SPINK6, SGSM2, SAT1, IFI44, RNF170, GCNT3, CYREN, H1-0, AKR1C1, SLC35F3, STARD3NL, NUAK2, FAM234B, FASTKD2, NOTCH1, ELOVL6, H2BC12, HIVEP2, CDON, H4C5, SUCO, TNFSF13, PCSK9, DSC2, ABCG2, GALNT11, FAAH2, YPEL5, SACK1A, FANCE, COPZ2, IFIT2, H3C2, KLHL24, PCOLCE2, B4GALT4, ARFGEF3, KIAA2013, PPP1R15A, ELMO1, SIAH1, FZD6, SEC14L1, CCN1, ITPR1, GPRC5A, GSTO2, SMOX, PRTG, EOGT, NDRG1, PHTF2, RPS2, ADAMTS15, MT-CO3, ALDH6A1, NCCRP1, SEMA4F, TGM1, MT-CO2, H3C7, METTL23, SORBS2, VLDLR, GLS, OMA1, NOL11, PLK2, LETM1, ATL1, PPP1R16A, HSPA8, EFEMP1, ISL2, ANO2, SLC20A1, CYSRT1, COL4A6, FHIP1A, ADAMTS1, IQGAP1, H2BC3, HKDC1, CHAF1A, RPL17, EPPK1, CBX6, TMEM18, MAP3K13, VHL, ENDOV, NIPA1, NAV2, DHRS3, COPS7B, NR1H3, C4BPA, PTP4A1, BDH2, ZBED8, ASPM, ANKRD52, MKI67, ACTRT3, TSC22D1, OLR1, CSF1, C1QTNF1, ZFP69B, HABP4, NID1, H4C9, LIMA1, PITX1, TFPI2, FSTL4, USH1C, THBS1, RAD54B, IARS2, H4C16, GABARAPL2, SRF, CHMP3, SERPINH1, VCL, MAP4K2, DTWD1, MPLKIP, S100P, NEXN, ANPEP, OBSL1, HEG1, CDC25A, PTPRD, SNX25, TMC5, HERC3, SLC38A7, FASTKD1, PTPRU, WARS1, ATP13A2, ORMDL3, HYCC2, WSB1, WDSUB1, RMI2, B4GALNT1, TINAGL1, ARHGAP31, IL11, EPHB4, FLNB, CD274, PDZD2, PSAT1, PROCR, CASP1, NPTX1, NALCN, NIBAN1, UTRN, CARS1, PGAP1, TPD52L1, TMBIM1, EMB, BOLA1, CCNO, MFSD2A, NOTCH2, F2R, IQCJ-SCHIP1, CHP1, RPL41, SNX30, VKORC1L1, TGFBR2, CES2, TFRC, ACAD10, KCNQ1, TOMM5, ADAMTS5, ERRFI1, ALDH1L2, H2BC18, TMSB10, KRT17, TMEM25, SLC17A9, LRIG1, CLIP2, ATOSB, ZNF32, CNGB1, GPAT3, TSPAN12, LAMC1, PTPRJ, C21orf91, ECM2, CCDC85C, H2AC15, H3C8, MATCAP1, MAFG, HSBP1L1, DDIT4, TFAP2C, KCNK5, IRAK1, PMAIP1, ARF3, HDDC3, ITGB5, H2BC5, PTCH1, H3C10, ALPI, PAPPA, DCBLD2, MYO10, MRPL57, CALHM5, CPM, ATP2C1, TSC22D3, RUNX1, IGF2R, CHPF2, PTK6, H2AC6, ADAMTS6, CLDN1, RAB33B, FBN1, ABCB10, NDUFC2, FAM241A, NUPR1, ING4, SLC38A5, CKLF, GTPBP2, TMA7, RNF43, PIEZO2, SEMA6D, B3GALT6, GRAMD4, PYGO2, NUDT18, IL20RB, NR2C2AP, MAP3K12, FAAP20, HSPA1B, ATP2B4, PLEC, ALDH18A1, SMTN, SLC16A5, CARD16, SPTAN1, FST, ABCA13, CTDSP2, GALNT13, TGFA, RAB31, GGT1, ZNF22, PXDN, SELENOP, ASNSD1, HSPG2, IRAK2, LGR6, H4C8, NFIL3, NETO2, ARHGEF28, H2AC16, FSD1, FAT1, TOMM34, LAMA1, MIGA2, HSPA1L, LAMA4, DGLUCY, MAN1A2, RHOU, CYBRD1, TIMP3, ARHGAP29, PTPRF, HMGB2, FOSL1, F2RL1, PRSS16, H3C1, ADGRA3, LUC7L2, HTRA1, CCN2, PSTPIP2, SMIM14, SPOCK1, ETNPPL, SAXO6, GCHFR, F2RL2, AOX1, H1-1, OASL, TCP11L2, RBPJ, USP18, AKIRIN2, SLC5A3, ACBD4, LRP5, ATP13A3, SLC35D2, ANTXR1, MAP2, CLDN7, ZIC2, CRISPLD2, LIFR, KIF21B, PXK, RHEBL1, PTHLH, SDSL, PLIN4, GIT1, RP9, COL12A1, ISG20, NBEA, TNFRSF10D, H4C3, ANLN, TCEA3, ZFPM1, CEBPG, ACSS2, CHAC1, SLC36A1, SLC4A7, GRB10, PAN2, FBN2, CRYBG2, SEC61A2, CHST10, TMUB1, CDH5, PSPH, TMEM238, TRIB3, PNPT1, NFIA, YBX2, TMEM184A, SLC44A2, KANSL2, RNF185, FLVCR2, PAQR5, PRKAG2, FGFR3, AXL, PLXNA1, SLC25A25, COL4A2, MUC1, HMGA1, C3, CCDC80, GFM1, EOLA1, IGFBP1, DCAF6, NOMO3, HSPA1A, CASP3, IL7R, PIGBOS1, ST14, ABCB9, CDC42EP1, WFS1, CD70, RASGEF1B, GLCE, SLC12A2, CACNA2D1, PKMYT1, MBP, RENBP, LRRC8A, UPK3B, PCDHB11, ATF3, COL4A1, PTPRS, SESN2, UBASH3B, NRP2, EDIL3, BBLN, ATF4, MYLK, H2AC20, MBOAT2, PABPC4L, PCDHB8, TUBA1A, FUT8, MED17, DZIP3, BET1, DCLK2, FAT4, SDR39U1, H4C11, SLIT2, GLCCI1, TMEM109, SPTBN1, RASSF9, PIGQ, SH3BP4, KRT10, CCL26, LARS2, CLEC2B, FAM20B, NUP35, F3, TAF5L, FHL1, TGFBR3, DAP, CSGALNACT1, TJP3, DST, PHGDH, SPRY2, H4C1, CHRNB1, CDK2AP2, PDGFRL, RNF38, OLFML2B, GTPBP1, SIDT2, FAM107B, ORAI1, RFK, NBPF1, H2BC14, CDKN2B, ACADS, TGFB2

Column: CAC2-44-1018-s001.xlsx-tableS11_shVSCtrl_TE-Table_S11_Differential_gene_translation_efficiency_Related_to_Figure_3
Genes (230): USP31, TOMM5, LRRC51, TRAPPC6B, SLC20A1, VKORC1, F3, TTC39C, SPTBN1, FST, POMGNT2, KRABD5, ANO2, F11R, DEXI, PTGES, NAT10, VHL, KCND1, GFM1, SLC4A7, H2AC20, PABPC4L, SIDT2, RPS2, AP5S1, PARP6, C5orf63, WSB1, H1-0, SLCO4A1, NR1H3, DTWD1, RUNX1, TOMM34, H1-3, GSTO2, COPZ2, MAFG, NOL11, F2RL1, TMA7, ITGB5, RAB11FIP3, ZIC2, UPK3B, CDC25A, TMBIM1, H4C8, MAP3K13, SAT1, PAQR5, TGIF2, ALG9, RNF227, CLIP2, TMEM175, ABCB9, TGFBR2, NETO2, H4C9, SVEP1, HMGA1, LAMA1, H2BC11, H3C8, POLG, ZBTB47, BLOC1S3, FUT8, ENTPD4, MAP3K12, MINPP1, LIFR, FOXF2, TMUB1, RGS11, C8orf58, LARS2, RAB6B, JPH3, MRPS24, TMEM18, TMEM109, LUC7L2, RAB31, SEMA4F, RNF185, IL7R, ZBTB46, ZNF32, FN1, NBPF19, HIVEP2, HMGB2, ZNF219, PITX1, EVA1B, ATN1, STK11, TGFA, CHPF2, H2BC8, PTPRJ, EXT2, TAX1BP3, H3C10, GALNT2, PIGQ, ARFGEF3, BAIAP3, HSPA8, CHMP3, GALNT11, IL20RB, PAM, MATCAP1, DHRS4L2, ZNF383, ADGRA2, PAX6, GGT7, B3GALT6, EMB, CCPG1, CSNK1G1, SUCO, IRAK1, EPHB4, CBX6, IRAK1BP1, TFRC, SMIM14, THBS3, SCARA3, PPP3R1, GLCCI1, EFEMP1, RBPJ, CFAP119, C1orf226, HEG1, MRPL57, HMGCR, CFAP44, RTN4RL2, TUBA1A, FHL1, NFIA, SLC35D2, ATP2C1, RP9, H2BC5, ABCG2, DBP, VKORC1L1, MARS2, MED17, STARD3NL, CCNO, ACBD4, FASTKD2, H2AC8, CARD16, ADAMTS5, COL4A6, PAN2, SEC61A2, ADGRG6, EOLA1, POLR2J, H4C5, TSPAN12, PKMYT1, SLC9B2, DCAF6, TAF5L, BET1, IQGAP1, SRSF8, CRYBG2, SOX4, KMO, STC2, CFAP410, GPATCH1, HSBP1L1, MAN1A2, CPM, GIT1, ABCB10, AHNAK, TGFBR3L, HMMR, NUDT17, IARS2, ATF4, DDIT3, RNF39, METTL23, RPL17, BCL7A, TRPM4, ATP13A3, FKRP, PDGFRL, HECA, KCNJ18, CYBRD1, KRABD3, GRAMD4, FAAP20, MZT2B, RPL41, TMEM238, ASNSD1, TFPI2, DAP, CPTP, TMEM184A, MKI67, ORAI1, CCDC85C, TMSB10, CCN1, ANXA2R, SH3RF3, TMEM25, H2BC15, SEC14L1

Column: CAC2-44-1018-s001.xlsx-tableS11_shVSCtrl_TE-Unnamed_11
Genes (232): C5orf63, ORAI1, CARD16, H1-3, STK11, SEMA4F, SLC4A7, FST, CCPG1, FUT8, CHPF2, IARS2, RNF39, HMGB2, FN1, CCN1, CPM, HMMR, ABCG2, WSB1, CFAP44, GPATCH1, SEC14L1, F3, RNF227, PAQR5, METTL23, ARFGEF3, ZNF219, KRABD3, IL7R, MZT2B, IQGAP1, TMEM238, F2RL1, USP31, PTPRJ, AP5S1, ACBD4, ASNSD1, SOX4, H2AC20, TAF5L, H4C5, EXT2, H2AC8, ZBTB46, VHL, PAM, B3GALT6, GGT7, FOXF2, RAB31, ANO2, SLC20A1, PAX6, TMEM175, HEG1, SEC61A2, POLR2J, ATN1, ITGB5, GALNT2, TGFA, PITX1, RBPJ, PKMYT1, RUNX1, SLCO4A1, PDGFRL, EOLA1, COPZ2, TMBIM1, TMEM109, DTWD1, MT-CO2, PPP3R1, H1-0, SLC35D2, TTC39C, MRPS24, CLIP2, LARS2, NR1H3, NFIA, SRSF8, TUBA1A, SCARA3, ALG9, NOL11, BLOC1S3, ZNF32, TMA7, HIVEP2, H2BC15, RPL41, STC2, PARP6, MAFG, SIDT2, RPS2, LAMA1, H3C8, H4C8, KCND1, ABCB9, GSTO2, CFAP410, ZBTB47, ATF4, GALNT11, VKORC1, TRPM4, HMGCR, FASTKD2, TMEM25, GRAMD4, TOMM34, SH3RF3, JPH3, CBX6, HSBP1L1, DCAF6, MAN1A2, ATP2C1, SAT1, LRTOMT, GFM1, KMO, FKRP, H2BC11, PABPC4L, CPTP, H3C10, MARS2, MT-CO3, RAB6B, MAP3K13, TMEM184A, FHL1, GLCCI1, SVEP1, NUDT17, MKI67, BAIAP3, ZNF383, NAT10, MINPP1, POMGNT2, CDC25A, SLC9B2, BCL7A, EPHB4, KRABD5, TSPAN12, PAN2, POLG, DHRS4L2, CRYBG2, IRAK1BP1, SPTBN1, THBS3, HMGA1, MAP3K12, RP9, CCNO, VKORC1L1, TAX1BP3, F11R, DDIT3, TGFBR3L, ATP13A3, H4C9, HECA, MT-ND3, UPK3B, CHMP3, BET1, EMB, MRPL57, IRAK1, ADGRA2, CYBRD1, RTN4RL2, CCDC85C, PIGQ, RGS11, TMUB1, TFRC, C8orf58, GIT1, CFAP119, ADGRG6, KCNJ18, ABCB10, RNF185, DAP, TFPI2, TGIF2, STARD3NL, ADAMTS5, IL20RB, ZIC2, DBP, SMIM14, DEXI, LIFR, HSPA8, H2BC5, MATCAP1, CSNK1G1, COL4A6, EVA1B, NETO2, EFEMP1, TMEM18, MED17, LUC7L2, ENTPD4, TOMM5, NBPF19, FAAP20, RPL17, SUCO, TMSB10, PTGES, C1orf226, ANXA2R, TRAPPC6B, AHNAK, TGFBR2, RAB11FIP3

Column: CAC2-44-1018-s001.xlsx-tableS12-Unnamed_2
Genes (123): XPO4, LYAR, ZNF787, TSEN54, RWDD1, MTG1, MMAA, RPS28, SWAP70, ME2, LARS1, GTPBP8, INO80E, PLCD3, RPS21, SP3, BAG1, AIMP2, RPS20, RPS19, AIMP1, EEF1D, COASY, SRP68, NACA, DARS1, DR1, PIP5K1A, PFKM, RAD51, RARS1, ZC3H15, EIF5B, HMGA1, DTYMK, RNASEH1, CLP1, PPIP5K2, LLPH, RPS29, TERF2, PYM1, SP100, ABCF1, GNL1, USP48, SSB, FAU, FAM111A, RFXAP, KRT1, LSG1, HMGB1, NTPCR, NUCKS1, SRP72, H1-10, H1-5, XRCC3, EEFSEC, SERBP1, BOLA3, FDPS, HYPK, EZH2, RPL34, GTPBP2, ZFAND5, MARS1, DRG2, RPS25, EEF2, AFF1, TARS1, ERP29, ARFIP1, TCOF1, RAN, MRM2, SRP19, TSR2, GTPBP1, KIAA0930, TSEN2, EIF1AX, RNASEH2C, EEF1E1, ARRB2, RWDD4, IARS1, GTPBP10, EEF1B2, RPS15, KRT5, HMGN5, HBS1L, TOMM6, KARS1, BTF3L4, TAF1D, DYNC1LI1, NFYA, DGKA, BRCA1, RNASEH2A, TUBG1, SRP54, CDV3, ARRB1, MTDH, PIP5K1C, RNASEH2B, CCDC124, PPP1R2, RANBP2, NOPCHAP1, FAM193A, BTF3, NOS1AP, DUSP12, EEF1A1, TNFAIP8, MTRES1
